Gene lists read by software from the paper's tables and supplementary files (Rummagene). Names were converted to human gene symbols, whatever the organism studied; row order is not kept.

Genes (23): AMH AR CLDN11 CYP26B1 DHH DPPA2 DPPA4 FGF9 FSHR GATA4 HSD17B3 INHBB KRT18 NANOG NR0B1 POU5F1 PTGDS SOX2 SOX9 SRC SRY VIM WT1
Column: fgene-09-00498.nxml--Symbol
Caption: expression of the sex-determining region Y chromosome gene (SRY), within the genital ridge (at **1**)  List of genes from expressed in the different stages of differentiation and maturation of SCs based on literature searchSOX2POU5F1DPPA2DPPA4NANOGNR0B1SRYAMHFGF9CYP26B1PTGDSSRCKRT18DHHHSD17B3INHBBCLDN11ARFSHRSOX9VIMWT1GATA4

Paper: PMC6207579
